Gene lists read by software from the paper's tables and supplementary files (Rummagene). Names were converted to human gene symbols, whatever the organism studied; row order is not kept.

Genes (17): BDNF, CRH, GDNF, IFNG, IGF1, IL10, IL1B, IL6, LEP, MAOA, NF1, NGF, NPY, NRG1, POMC, TNF, TRH
Column: Table_1.xlsx-Suppl_Table_S4-Unnamed_1
Caption: function were linked through 273 regulatory interactions documented in 9,032 peer-reviewed publications (Figure 1) (**Supplementary Tables S1**)  Click here for additional data file

Genes (6): BDNF, GDNF, IGF1, IL10, IL1B, NGF
Column: Table_1.xlsx-Suppl_Table_S6-Supplementary_Table_S6_Focused_text-mining_of_potential_exposures_aligned_with_predicted_dysregulation_of_neurological_markers
Caption: function were linked through 273 regulatory interactions documented in 9,032 peer-reviewed publications (Figure 1) (**Supplementary Tables S1**)  Click here for additional data file

Paper: PMC10642174
